Gene lists read by software from the paper's tables and supplementary files (Rummagene). Names were converted to human gene symbols, whatever the organism studied; row order is not kept.

Genes (618): FAU, APBB1, GOLGB1, ADNP, MYO1B, NMUR2, ID2, SH3PXD2A, KDM4A, ANAPC4, NOS1, NFKBIA, PTPN2, GUCA1B, PDE9A, E2F7, TMIGD2, UBN1, VEGFA, WASL, AXL, GNA12, RESP18, NRM, ATAD3A, FLNA, PGP, CD276, PDE2A, RASA4B, TLR3, FRY, RPS6KA2, P2RY2, DHTKD1, RPS18, CDC42, CNOT8, ACTL6A, ELOVL2, PDE4D, ZNF536, STARD9, CHRNE, PIGB, HPSE, UBR2, BOC, TRAF2, TIAM1, HOMER1, PRRG4, PKIB, SNCA, RPL10, MRRF, PHF13, VPS16, TNPO1, GAD1, MTSS1, TAOK1, IFNA16, MEPE, HOXB13, CUL3, PEMT, TNFRSF17, CLEC4D, MRPL44, NFE2L2, KCNT1, GBX2, ARPC5, SLC36A4, GREM1, GJA8, HPS6, OC90, SSTR2, SOX17, ACVR1, CTDSP1, RCOR2, BMP2, ADAM18, RUFY3, RRAGC, CSGALNACT2, PPP3CB, VTN, MBTPS1, ETFDH, SORT1, CTBP1, OR13C3, PIK3R6, FOXJ2, ATP2B4, YTHDC2, ENPEP, STAM2, PCSK2, RANGAP1, FZD7, SOX9, CD38, NUP188, BCL2L12, APOO, PSMD1, ELOC, OR2B6, MMP8, RPRD1B, OR10J1, RASGRF2, ETV2, ITGA5, MYOCD, HTR2C, OR9G1, SSTR3, PDGFC, NME1, BEND2, SERPINA5, RNF151, ASB18, CAMK1, MAPK7, ATG5, UGT1A8, LIPC, HTR2A, GLS, RPL22L1, SOCS3, RHOT1, INSM1, PPY, MMP14, NTS, RAD23A, AHI1, SHC3, TOMM22, AIFM1, SKA1, FAAP24, ARF6, ALOXE3, PAFAH1B1, SPATA31A3, RCHY1, LILRB4, LSM3, SCAMP5, INPPL1, RPS23, ARC, SMAD5, MAP2K1, MYOC, HEG1, CHRM2, SOX12, DNAI1, RAB3B, RNASEH1, ZDHHC2, CHD5, SENP1, FBXO5, RTN4, CNP, FAS, MED24, CHST2, SF1, PIK3R1, KIF20B, RPTOR, RPL13A, NDNF, CD44, AVPR2, ZSWIM6, SLC30A4, SPN, MACROH2A1, KCNK10, PDP1, POLL, CENPE, TBK1, ATP1A3, UQCR10, PI4KA, PRR7, ZCCHC7, SEMA4A, GALNTL6, CASP1, HOXA3, SCRIB, EIF4EBP1, PLAU, NR2C2, BMP4, LIAS, EIF5, MAP2K6, SYNGR3, CAPZA2, PSMC2, CAMK2N1, CPS1, CDK5R1, IL17F, ADRB3, COX11, FOXH1, TLR9, DAPK1, RFC4, SLC24A3, PLCL2, CDON, FN1, RIMS2, TPT1, PKN1, THBS1, RP1L1, SNW1, S100A7, EEF1D, TRAPPC4, POFUT2, PNP, ACTC1, SLC6A18, SH2D2A, CPT1A, STAT3, SMAD1, LRFN4, GJA1, SP3, PSMA3, UBE2D2, LIN28A, LIPT2, EP300, SLC16A1, VPS9D1, SCUBE3, NUCLEOLIN, TINF2, ANXA6, PLA2G4E, RPL29, CA2, PLSCR1, CYP46A1, ATP8B4, CD4, MCOLN1, EXTL3, LAMP2, BCL11A, IGF2, P2RX3, ANO6, TRIOBP, SLC39A6, CDH11, HMGB1, CDK4, SNAP47, PLAC8, PDGFB, CACNA1H, STRA8, PTK2B, CPA3, PHOX2B, FANCD2, AHSG, IL17RC, RAB5A, NMT1, RNF14, RIMS3, SMPD3, TGIF1, ABCB11, ADRA1A, PDCD11, P2RX7, MRPL54, PGK2, LRRC66, FAM13B, DSP, CXCL14, SIRT2, SFSWAP, CROCC, ORC6, AQP4, TIMM50, NFATC4, CATSPER3, GSN, ARL13A, DEFB106B, TAOK3, STAT2, CLIP1, FEM1B, CPLANE2, APOL1, UBE4B, SLC26A4, CNTNAP1, CLEC18C, BAX, SLC9A6, TRIM59, UQCRFS1, SLC4A4, CNOT9, SYNPO, OR8U3, ACD, MED20, MTR, EGR3, SP1, GALR2, MYBPC3, IBTK, TRAF1, KAT2A, MCM9, SLC1A3, TGFB2, FUZ, ATF3, IGLL5, HESX1, UGT2B17, CACNB1, NCALD, SSR2, ABCB10, KERA, KIF16B, ARID5B, RPA2, LPAR1, VCAM1, RILPL2, ACSBG1, NUP58, TEK, SIGLEC15, HLA-DQA1, KIF4B, MAP4K5, PFKL, TXLNG, ADCY8, WNT5A, ID1, PAQR9, IL23A, ST3GAL2, MASTL, CWC15, MED1, SREBF1, LZTS1, AGER, IL10, SCN8A, BCL6, CTNNB1, TRDN, S100A10, KIF26A, CACNG8, ALMS1, NCSTN, CALM2, MAP3K13, SPAG9, OR2F2, CHGA, B3GNT4, MRPS7, TRPV1, PTK6, SMAD7, RAB21, PTPRF, MAP3K11, NSFL1C, SLC9A1, FIBP, HAVCR2, STAT1, MAPKAPK3, APEX1, EGLN3, UNC13A, ACIN1, CCL3, PLXNA1, PIK3C3, ECI1, CCR2, RAMP2, YAF2, CALM3, IRF6, CLSTN3, PPAT, NOTCH2, DES, SEMA3A, WFDC1, PIP5K1A, STAB1, RNF10, SLC8A3, CYP17A1, SIN3B, COPS4, TNNT2, CRYAB, IRS1, MMP12, SLC38A2, POU4F3, SUSD2, CD40LG, POLR3F, GNPTG, EHHADH, LARS1, SULF1, LEP, COPS6, RGS19, RCC1, ACTG1, RPL31, CORO1A, COLEC12, NCKIPSD, NDUFB2, TNFRSF13C, PSMB7, CFTR, PRKCI, SIAH2, OR5AP2, HCFC1, TERF1, CCL5, CYP4F3, CREBRF, LILRB1, NTSR1, DDX11, UQCRC1, CCL3L3, CRHBP, LMX1A, GRIK5, SCN2B, MRPS2, FLOT1, BOK, NIPA1, NADK2, DUSP22, CEP85, BCL2L2, MED12, SORL1, RPL6, ZNF540, PRKCB, CADM4, ALOX15, SPRR4, ECH1, EDEM1, IDO1, KCNE2, AXIN1, FIS1, MYB, CLIC6, MAP9, CHRNB3, SRP14, TIPRL, NR1D1, CDK9, ID4, CORO7, DHFR, TAS2R9, POLR1E, PGLYRP2, FZD6, AGTR2, SYT7, ARFGEF2, GABRA4, NUP42, SLIT2, TSPAN15, FBXW7, MRAS, SPO11, CDC42EP4, TRIM23, GOLGA5, VIPAS39, MED31, TIMP3, SRGAP2, KCNT2, ADGRE2, EYA1, ITGB1BP1, CLTC, ABLIM3, UTRN, EGFR, MAN2B1, PTH, VPS18, ACADL, WWOX, RAD51B, SPINK7, ROCK2, EPHB3, NOS3, EEA1, CXCL16, RAB11B, TSR2, INCENP, LIMD1, BTBD1, XIAP, PRKDC, CEPT1, LTO1, ACACB, SEMA4G, KCND2, MYLK, SLC28A3, SCP2, KATNAL1, FGD1, CD300A, NTRK2, CCKBR, GBA1, NUP50, MTOR, RNGTT, SIVA1, MNT, PPM1H, SYK, OR51A4, GCNT3, UBA52, FGF9, ZNF200, PSMB1, CD86, APOF, TWIST1, ATP5MK, RPL28, TNR, CTSB, ESRRB, POU5F1, PPP1R9A, OR5H6, RPL12, PRKCZ, ANKRD27, C5, VDR, TFDP3, SLC4A5, PERP, PTEN, CYB5R4, RASA1, SLC17A7, SLC6A19, GATM, PTGER4
Column: pone.0200003.s006.txt--Unnamed_258

Genes (627): BIRC3, PRKCG, PPP3CA, CBX5, ARFGEF1, JAM2, TUBB6, PNP, ABCB11, MAPRE2, HHAT, AADAT, EPHA5, NAPEPLD, PDLIM2, TRAF5, FANCA, SMAD3, KCNN4, RARA, APOBEC3C, PPP1R37, TCAF1, RPS27A, IFNL2, SHANK2, MRPL34, GCGR, LTA, KISS1R, ALX1, SLC49A4, LILRB4, UPK1A, CRTC1, CCL3, SSTR3, ATP1A3, ORC1, DSP, GJA5, ATP6V0A4, SASH1, RCN1, CLEC16A, ARL11, B2M, P2RX4, ATP5IF1, NUP62, GNB2, FOXN1, NRAS, EIF2AK3, LYN, PDE6C, OGT, ACVR1, CHGA, LIPC, DLL4, PLS3, PIP5K1A, OR8B8, PKIB, LIMK1, TIRAP, GBX2, EIF2AK4, LRRFIP1, CTSK, CBX4, GLI1, PIK3C2B, DLL1, PGK1, SETD7, FRY, ACLY, MEGF8, TIMP2, CHRNB4, DIRAS2, RNF144B, PPCDC, RAD54B, SOX2, HES7, NR3C2, ANLN, NDUFA11, EDN1, CEP43, MYL1, RACGAP1, SIRT4, NEDD4L, RAB14, INSL6, ASNS, TEX14, RPS6KA3, CHST9, SLC6A11, BPY2C, PRAMEF9, VAMP8, PASK, ALOX15, SLC7A7, SLC25A23, OR14A2, NLRC5, CLSPN, SERPINF1, HS1BP3, ARIH2, DAPK3, HTRA2, RIPPLY1, DKK1, PPIA, USP37, FOS, NFYB, CFH, ANKS1B, PPP1CC, ARF6, H4C14, BCAS3, SLC6A6, NPY1R, SOCS3, ENO2, CACNA1B, SMPDL3B, AP3B2, PLA2G10, ACTN2, F12, CSF1R, HGF, THBS1, PRKCB, NR1D1, OR13J1, EPHA3, F2RL1, MYOC, NUP35, TREM1, SREBF2, APP, FGF1, SPATA24, CNOT6L, PDK4, MAP3K11, STAT1, INPP5K, PDE1B, H2BC17, SEMA3C, GPR31, SYTL5, PLK4, RGS4, POMC, CYP2S1, FBXO21, OR10X1, APH1A, CCDC9, ANXA1, TOMM20L, RFX2, SELENOK, KLHL22, MBD1, TJP2, MYH11, CLIC2, LGR4, PCDH8, UBR2, MAPK1, RPS4Y1, CDC27, PLK3, CCNE1, MYH15, RANBP1, CACFD1, CST5, EEF1A2, M6PR, NCSTN, SORL1, TRPC4AP, PSMB5, ATP6V0A2, DAPK2, RP1, RFK, KALRN, C1QTNF12, AKIRIN2, MAPKAP1, RMI2, ZNF521, CD74, ADRB2, PTEN, PSMB4, ITGB1BP1, UBE2K, IGL, RNF34, NDUFB6, BCL10, DGKD, TUBA1A, SCAF11, ASB4, FOSL1, RARG, DLG5, ATOH8, NME1, FGF8, GABBR1, OPALIN, IL7, IHH, COX4I2, CYP27B1, GLRB, GNPAT, NTRK3, AP4E1, CNIH1, MSH2, P2RX1, TBCE, SOX15, L3MBTL1, TBC1D5, APOE, GPIHBP1, UBE2A, APLP2, NOCT, ZRANB3, BRAT1, VRK1, ITGAE, CAV2, SF3A3, GRB2, PPP1R15A, PRPF31, OR1J4, SLC22A9, BIRC5, UBE3A, WLS, RET, DDR2, PIGS, SNX21, GMNN, RTP1, MCUB, MAD1L1, GH1, DCLK1, COL19A1, RFC5, ARPC2, GTF3C1, OTOF, GLI3, PDK2, ALDOC, CD40LG, ARHGAP40, SEC23IP, SLC4A10, TP53, CTNNB1, IDH3B, PDPN, ASCL2, EIF4A3, CCDC40, SHROOM2, GNAQ, CDY1, KDELR1, TNFRSF4, NEUROD2, IFNA16, CREB1, FOXA1, NFASC, KAT6B, CALHM4, TGS1, DMD, INPP4B, CYP4F12, USH2A, UCHL1, COL11A1, RTCA, RAP1GAP, ATL1, WFDC6, IFIT1, INHBA, TDRKH, UBC, CARD11, MOS, SCARF1, CCR5, SLC9A1, DUSP22, ADAM17, GRK4, FTSJ3, ANKRD13C, MMD2, DOCK8, KCNK17, PTPRB, URI1, PIK3R1, RPL4, FOXO3, MTM1, TRIOBP, TIPE3, HAP1, SYNDIG1, ABCG5, HSPA8, ENOPH1, ATP6AP1, SPHK1, KCNQ2, CDC42BPA, CCT8L2, TCEAL7, CRIPTO, GBA1, RPL27A, NR2F6, PCDHB7, IARS1, XRCC5, WAS, SPNS3, NR5A1, H2BC1, IL1A, CASP1, ARSI, UQCRFS1, GAS6, NLRP2B, TAF1, CFAP221, ZNF384, HES1, AGER, ANO6, NEUROD6, ING3, UGT1A7, VWC2, ATP5MG, DEFB110, EREG, AHSG, TBC1D8B, DPYSL2, SYNJ2BP, RB1, DYNLL1, VPS33A, ITGB3, ADARB1, PIK3CA, SLC9A6, KDM1A, SFTPA2, DUSP1, KCNH6, SCAMP1, PEX11A, MMP14, FOXC2, POU4F2, PLK2, PPP1R26, ABT1, FBXW2, SRGAP1, STK3, RGS14, KIF25, VCP, PRCP, EPO, SAA1, SORT1, PPP2R3A, TNFRSF1A, AZGP1, PTK2, RPL7, UTP6, SEMA6B, TBC1D14, MDM2, ATP10A, LTF, LGALS9, PMF1, SMARCA4, CASP2, FGD2, JAK2, RAB11FIP5, PAX5, SLC25A26, EFNA5, SCARA5, BEND3, TTC7A, OXT, PPARG, ITGB1, SLC4A7, NCF2, PIAS1, AURKC, GCG, OGG1, FYB1, ATP4B, MTMR14, CPSF2, PSEN1, MSN, ATP7A, ASPM, STOML2, TRPM5, H3C8, TRIB1, DIAPH1, DBNL, PTAFR, NODAL, UBE2L6, PYY, CORO1A, PTH, ANXA8, ACSM5, PKD1, PPT1, PER1, AOC2, GUCY1B1, SETMAR, PGLYRP2, UNC119, MYADM, AP3M2, BMP7, MYH9, TRPC1, HMG20B, EPS8, MRPL44, RBM3, GOT1, RIOK3, TAGAP, AP1AR, FLOT1, ELMOD1, ACTL6A, FOXRED1, TRPC6, OR4D2, F2, PTPRU, HLX, KIDINS220, PHLDA2, PRKCD, DERL1, MAP2K5, SMO, COPS5, CEP152, MTOR, SULT1A1, ABR, ITGA5, OR51S1, PSMC1, BMP4, PAX2, MALT1, CACNA2D2, DLST, MYLK3, DHX33, NRP1, PGAM1, ZNF202, HCRTR2, SCIMP, IFNA17, GAR1, CLTC, GRIP1, PLA2G2A, PSMD10, GALNT2, BRCA2, SHANK3, ERCC8, NPY2R, TACR3, SIRT2, CYLD, NTF3, HMOX1, B3GNT4, KLF7, BTRC, ZEB2, ITGAX, LIN7B, MAVS, STX7, SEMA6C, MEIS2, NPM2, FUT6, OR51Q1, TGFB1, SEMA7A, THOC1, SIRT1, TDRD3, NOBOX, OR51A2, CHTF8, PSMD14, ANXA9, SPRY2, RPS13, WNT11, SLC26A2, SNCA, CNTN1, KCNA1, ATF4, ZPR1, CXCL14, GK2, SRP9, SEC24A, PIK3R2, SYT7, PTDSS1, CREB3L3, PTPRC, PER2, NDUFS4, CEBPB, SENP1, IL18R1, PIGR, RBBP7, GPER1, CCAR1, NPPA, RAB21, RIPK2, SREBF1, ATP8B3, PPOX, SERP2, RMI1, PRKCQ, PRKAA1, SACM1L, DNA2, KCNA4, CLTA, NDUFV2, AZI2, CLK2, NCOA6, PRDM2, AHCY, SMAD4, OAS1, SOX17, PSMD2, B4GALT7, BUD31, LHX1, FAM50A, ELF3, TP63, NUMB, HCFC1
Column: pone.0200003.s006.txt--Unnamed_259

Genes (616): COL1A1, CRCT1, CENPV, KLRD1, CAMK2A, HACL1, MIXL1, WASHC1, CAMP, PIGF, BRCA2, RRAS, TTBK1, CDKN2A, PDGFD, SGCZ, CDH4, CAV2, NCOA1, OR6M1, SEMA5A, ABR, KCNJ11, TRIM25, ATAD2B, SLIT2, PRKN, TBC1D21, WARS2, SNPH, TBCC, AP3B1, FECH, PIK3R4, KLK7, ATP2A2, IARS2, CPLANE2, COL5A2, PTEN, NIN, CCK, KNOP1, IL1R1, HDC, CTTNBP2NL, DNAJA3, STAT3, TOP3A, POR, OPRK1, RAPGEF1, CFTR, SALL1, IRX5, NCK2, HSPA8, ATP5F1B, ADAM8, MED27, GSTP1, PTGS2, OR2AG1, BLK, FGF20, C3AR1, LARGE1, GADD45GIP1, NINL, PAX6, RAB3B, HOXA2, DRD3, SEC24B, RCC1, CYP4F11, ACVR2A, PBX3, PLCG1, CAMSAP3, TRIP6, KIFC3, RNF175, ERBB2, PTPN23, CBX5, PIK3CB, RORB, SEMA3C, RPL7A, OR10A3, SPRTN, RP2, TNFRSF25, FZD3, ETNK2, CCNT1, NAGK, NAP1L2, GRN, MAP3K2, PRKAR2B, ACSL3, OR2T2, TICAM1, FZD5, FLOT2, ABCC8, TRIM72, EEF2, TBC1D20, EBF2, CCR8, NUP54, S100A9, ARF3, TRAF2, DNM1L, FKRP, CTSK, TIAM2, SLC1A6, SNAPIN, TBK1, SCRIB, INCENP, GAS1, POLG, GNB1, IL23R, RANBP3, SLC17A7, PCBD1, DLG1, LDLR, NKX2-1, IGF1, RARA, HPS6, MAN1A1, PRELID3A, EGR1, ARHGEF10, SEMA4D, WNT3A, EDEM1, H3C6, CCNYL1, MYF5, P2RX2, PTPN1, EPAS1, CSRP2, ACSF2, RPA1, GRM8, PGP, TNFSF10, NPC1L1, RPL23A, AKAP13, TK2, SH2D1A, SLC35B3, OXT, SMAD4, TTBK2, ERCC6L2, NXT1, SEMA6A, ABCD2, PEX1, CACNA1F, SLAMF1, PDX1, ASIC3, PRKCQ, PIGY, ADCYAP1R1, ISL1, NAV2, OSMR, PRKACA, MECOM, EFNB2, INSL6, TPH1, MIS12, SMARCD2, KIF2A, SERPINB6, SLC34A3, FGG, NEDD4, DENND4B, EIF4E2, GNAS, AMFR, MYBPC3, KLC1, CLTC, JAG1, MIIP, FSD1, OR5K3, RHBDL1, TRPM8, LHPP, LMAN1, CCDC88A, FASTKD1, HIVEP2, ATF3, KHK, PRNP, TEX2, NCF4, ZP3, PCSK6, SMAD3, DGKD, SMC2, CDCA8, TRIM28, SLC27A4, P2RX1, PARK7, CFI, RBM8A, CRB2, COL3A1, PPARD, RGS2, FSHR, POFUT1, LILRB1, SSPN, AIFM1, L1CAM, CLASP2, WNT9A, CNTN2, SCD5, BMP2, HVCN1, TNFRSF1A, CXCL13, NDN, CLCN5, UBE2L6, NMNAT2, SLC37A4, NRG1, GPR171, RPS19, HLA-DRB4, HAS2, MYBPC2, GHSR, MED1, CCSAP, NDFIP1, ATP6V0A1, RIPK4, GRIN2C, C4B, CFL1, ACKR3, PPID, TNFSF11, TNIP2, C2CD3, ZEB2, SRGAP2, TOE1, FFAR2, FYRD1, OPRD1, KNDC1, STAP1, CLDN20, NKX3-1, MRPS2, SLC48A1, CERT1, FRAT2, TFB2M, FERMT3, PPCS, CCS, OR4F3, LIPM, ACVRL1, TARBP2, SFRP2, CITED2, WARS1, PBRM1, SETD7, BCL2, ATRX, KCNA7, SLC23A1, H3C8, TSPOAP1, DNMT3B, PPARG, CLEC19A, NTAN1, SLC18A1, SFN, RHOT2, DHRS3, AR, SLC2A3, NUCLEOLIN, HGS, TRPC1, PPP6R1, ACSL4, ADAM15, NTN1, KCNH1, MYL3, HSPA5, MOGAT2, UCHL5, RGCC, CKAP5, PLPP3, SSB, THPO, REST, TLR9, TOMM20, FEZ1, ADAM9, RHD, XBP1, CLIP3, CCKBR, BEND3, CAV3, KCNQ4, REL, GRIN3B, BUB1, STMN1, IQSEC1, DECR2, NGFR, ABCA2, HCAR2, UGT1A10, PDE5A, IGF1R, DNAI1, RAF1, CLSTN1, CCR2, PCBP1, ECI2, RASA4, IFITM3, GFI1, ANO3, OR8J3, FOLR1, PAK1, KMT5C, EXOC4, METTL1, FOS, CDK5RAP3, AGRN, ATP2C1, UBE2R2, SGK2, APOBR, RPS3, CAMKK1, PTPN12, FASLG, ARID1A, CSF1R, DDOST, E2F4, TLR8, SPOPL, FASN, UNC13A, PHYHIP, PVR, RPS11, MDM2, PIBF1, POMT1, USF1, BPNT2, SNX9, FGFR1, DEFB132, RAB23, DMRTA1, LSM6, EIF2B1, ALDOB, EYA2, POLA1, ABI2, CHEK2, PDGFA, TIRAP, DISC1, CD2AP, WAS, ZIC1, IL12RB1, KRT73, HSP90AA1, HPRT1, ROCK2, PCOLCE, MRM1, SLC30A6, PLXNB2, ACACB, LINGO4, RFTN2, EPS8, TUBE1, ATP10D, MTOR, FEM1B, NEU3, TSPAN17, GABRQ, PDCD1, CCND2, PIN1, UTP20, RNF180, BMP5, ATP6V1B2, PMVK, CDC6, CYFIP1, CCR3, CUL3, RIN3, GMPR, RPS20, DOCK4, VDR, RPL7, NSMCE3, PCDH8, AGTR2, SGPP1, PRKCD, SMURF1, FOXO4, MT3, NRP2, RNF115, TESMIN, OSBPL8, PLD1, GUCY2F, SCN9A, SSTR3, PLAGL2, EIF4EBP2, TSC2, GIT2, IFNA13, ADRA2A, SLC39A2, CIB1, KIDINS220, OR4X1, SPDYA, ITGA7, TUB, ZNF205, GRIK4, MAPKAPK5, ELMO2, PTGDR, ELOB, SNX1, CGAS, ENPP2, BTK, CHUK, CHRNA7, SLC35E3, SNX2, TUT7, THRA, FOXO1, PML, SCN1A, AMHR2, CLCF1, KAT5, SERPINB2, HOXD3, IFNA5, GABRR1, HNRNPC, TPST1, LGALS9, TULP3, GMNC, BTN3A1, TLN1, TRIM32, BECN1, RELB, RFX1, PODN, ANXA13, MPV17L, CDC25C, CDAN1, CHST9, SETDB1, ZEB1, MACF1, IL4, SLC4A2, FGF1, SEMA4C, KIF16B, NECTIN4, BAD, PDCD6IP, HIP1, NOD1, ZBTB17, SCN4B, MOAP1, UCHL1, CPTP, WWTR1, ALX1, VDAC2, WFDC1, KRAS, TP53, PDXP, KLF10, COX5A, MIDEAS, LRRK2, RBMXL1, CASP9, HARBI1, SRCIN1, SLC13A5, PTN, MAPK15, SERPINE2, SEC61B, CCNH, BHMT, TRPM2, KAT2B, BBS5, ARL4A, METTL15, GLMN, NUP58, ABHD4, MAP2K7, TMBIM6, TGFB2, CYP7A1, SOX9, KIF13B, ATG5, ADCK1, EIF4A3, CPM, TCF21, WNT2, PPP1R14C, HSPA1B, IFT54, MCMBP, KDM4A, BHLHE40, CDK2, PSMD7, SMO, POLR2D, TSC1, SNX18, OR5K4, ACOX1, GDNF, SSTR4, S1PR3, CPLX3, POFUT3, GBA1, UBE4B, SCAPER, APOB, CSF3, PSMB9, SOCS5, PODXL2, EXOC3L4, PITPNC1
Column: pone.0200003.s006.txt--Unnamed_260

Genes (604): TIMP3, CNTFR, OPA1, CD84, AMTN, MYO5A, NFE2L1, DGAT1, ACTN4, C19orf33, ADAMTS7, BSG, TGFB2, PRKCZ, CXCL11, UBE2I, CD93, CENPI, CD44, RPS13, PLA2G4A, CCL28, PLCD4, CENPF, UGT1A5, ATP8B1, ANLN, CCM2L, TRPM7, RNF135, IL6ST, TCAP, AKAP9, FZD5, FLOT2, HTR1B, NOD1, VCAN, NANOG, S100B, UTS2R, BIRC3, LPCAT4, LIF, FMR1, GC, CUL3, HGF, RPS5, CCN5, CC2D2A, ERCC2, CLEC1B, ACP4, TEK, FAU, IRF3, GAS6, ARIH1, OGT, DCAF7, LRPPRC, ATM, SNRNP200, MEF2C, ALX3, DDIT3, NEDD4, TLR2, SLC9B2, WFDC12, CD81, CITED2, ACTR2, APC, ASCL1, ATP1A3, ABL2, FMO4, PKP2, RPLP1, TNF, OPN1MW, RHOA, WDR46, TET2, MKKS, ZNF639, PRMT2, NEURL1, PTPRZ1, FOXA1, AGRP, TYMS, CORO1A, ATP6V1B1, KNDC1, DLG1, GGT5, FUT8, FCER1A, CSF3, RNF139, MPHOSPH6, STAB2, FTL, ATP1A1, EIF4A2, SART3, ANKRD1, PIGC, WNT5A, CD70, DALRD3, DDX21, IFT140, VDAC2, ATP8A1, GAL3ST2, AGBL3, CLDN11, SUMO2, H2AZ2, ALDH7A1, DIS3, PBXIP1, RPL9, PDGFRA, SUOX, SLC25A13, SPATA18, MSH3, S1PR4, TSPY3, CYP4F3, DOCK5, FKBP1A, SRC, CA5B, FBXW11, IRF7, IFT56, SMYD2, PLXNA4, NUCLEOLIN, FAS, BCL10, PPP3CB, B9D1, TNFSF11, AKR1B1, CNDP2, EIF2AK4, ZNF208, APRT, EIF4A3, GLUD1, PDZD11, COL7A1, SYK, EIF3L, PLXDC1, UMOD, RPS21, PLXNC1, SLC37A4, CCNK, PEX2, PEX7, NR2F1, CHRM2, LAMP3, ARK2N, SYTL1, IGF1, RARB, PDE4B, MUC5AC, GSC, CENPM, PFN2, IFNW1, STK36, KRT26, TCIRG1, RING1, ANK3, SP100, ZW10, RHOU, BBS7, SLC10A3, PIK3CG, NUP62CL, OPHN1, GNAT3, POLR2C, GJA10, SPATA31A6, GNG8, EEF2K, FGF9, RAPGEF6, TNK2, SLC11A2, GJA1, THBS3, S100A8, GRB2, AATF, PRELID1, KCNA6, AGT, CNIH3, GNL3, SLC10A2, STEAP1B, VPS4B, SEMA6C, SELENOS, SOCS3, WFDC1, HTR1E, GATA2, PSMA2, ADORA1, MEPE, CD27, RNF114, HMGCS2, AZI2, DACT1, OPRM1, SLC26A11, OR2M4, STAG1, OR2J1, CCN1, PRKCE, CHST12, DMD, PTF1A, KCNMB2, CPE, JMJD6, CDC123, CIMAP2, OR5B12, NPNT, PLIN3, NDUFB2, H4C8, SIRT1, BMP7, MAPK8IP1, RAB41, ATP13A2, C15orf62, RSPH9, LEP, TRIM36, TMEM106B, CD86, H4C12, MPO, PLA2G1B, IL11, TELO2, FBXO7, PIK3R1, ZNF148, POLE3, ADAMTS4, ABHD5, NCKAP1, SYT6, OR13A1, IGF1R, ANGPT1, CD300A, TRIM28, PPM1A, FOXC1, RIPK1, CYSLTR2, FBXO5, PRSS16, KCNAB2, LACRT, NDUFV2, GCK, NUDT16, FAF1, NTN1, PLXND1, RIMS2, ALG12, SGK1, LUC7L2, POFUT4, SYTL3, WNT6, BECN1, MAVS, CCDC85C, RPL8, CCDC22, MORF4L1, CD22, RERE, DAXX, SERPINF1, VPS29, GZMM, SYT3, NET1, OTUD5, ANKS1A, PRKRA, HHEX, IFT80, UST, CCN2, SCN4B, KCNH3, ABL1, BMP4, KLF5, PEA15, TGFB1, ATP6V0E1, FBF1, GRIN1, SNRPD1, MASP1, RPL41, PSTK, SIPA1L1, L3MBTL2, TRIM27, BBS5, SHMT2, DZIP3, SPDYE1, ID4, SKP1, CTTN, MAFB, TP53, IL21, GDE1, SYT10, P2RX3, NUP35, HACE1, EPHB3, RB1, PTCH1, EZR, ABCC2, EME2, NELFA, CAPN6, AGPAT5, POC1B, OR52R1, NR1H2, SFPQ, RPA2, PITPNC1, IL10, PLCG2, LBX1, ARG1, SLC33A2, ZCCHC17, M1AP, OSR1, BRK1, PRDX5, RAD23B, RAB6A, OR1L3, KIF13A, PDS5A, PDCD7, SSTR5, RXRA, CDYL, RUVBL2, ATN1, PYCARD, CNKSR2, STOML3, UBE2U, TMF1, ESRRB, HNRNPD, AMELX, CCL3L3, GAB1, CCKBR, AGAP2, SLC39A14, FGF13, CRACR2A, TBL1XR1, METTL16, ARRB1, ABCC10, MUL1, F13A1, CDC42, STX4, ADAR, GTF2H1, BIRC5, E2F3, FIBP, TUBGCP3, TTLL4, ITK, MRAS, PSMB4, TCF12, SLC24A3, GUK1, ZFYVE27, RAPGEF4, NR2C2, ADCY7, ITGA2B, ATP2B1, PPP1R8, HCAR2, CXCL8, PTGR1, TTBK2, RGPD8, BIN2, BIN3, PTK2, REXO2, CNGA1, GORASP1, PRF1, OR51B4, STRN3, PPFIA1, BCAS3, KLF10, NHERF1, ECM2, SPATA13, NEK10, GNAS, GOLGA2, SOX17, SERPINH1, ABCA7, EREG, FLT3LG, SOX11, FBLN1, DKK3, CNOT2, NFXL1, POLA1, RAPGEF1, SMPD1, TLE4, GREM1, SGMS1, PGF, CALR, KLHL17, SPIRE2, ATP5F1C, PEDS1, RPS19, PSMA4, SPRED1, MED30, TCAF1, ELOVL3, EGFR, LRRC4, HLA-DOB, PSD, TXNDC17, DHFR2, IRX5, CD4, CHRND, PLA2G2A, DDX5, ITGB7, RBM8A, CALCRL, TXNL1, PDCL, OR2T5, ABCB10, F2R, KRT19, SLCO1C1, CNOT6L, KCNE3, CLN3, OR4N2, DAB2IP, F2, GABRA5, PLA2G10, PIK3CD, PDGFD, NOL11, RET, CCKAR, BCL11B, CSNK1E, ST3GAL3, C4A, TNPO1, GLI3, OR2V1, ARHGAP4, SIRT2, CERS2, CDH2, FGF2, RAB31, APBB1, EYA1, SMARCAD1, CSRP3, RASL12, NAPSA, TRIM8, PIK3R6, STAT5B, SFRP2, SOX18, FGFRL1, ZWINT, PDGFB, HCLS1, IFNA4, EFNA4, SURF1, GSK3B, P2RX5, PNPLA8, SPTLC2, SREBF1, MPC2, APOBEC3G, ADH6, SLC6A3, STARD13, PPP4R4, SLCO1B1, A4GALT, SCPEP1, LDHA, SEMA4D, LRP4, JUP, TPD52, ATP5IF1, RPS15, RXRG, GRAP2, MEGF8, H4C9, VDR, LGALS16, TRIM2, ABCD3, RAC1, KASH5, MCM3, GRK6, TEX14, APEX1, TCF3, CTSH, CADPS2, CCL26, DLGAP5, NRXN3, CLOCK, CDC37, GPC4, PGLYRP3, CNTN2, EXOC3L1, VPS11, FGG, SMO, AGAP6, NKX2-5, CPT2, SOCS5
Column: pone.0200003.s006.txt--Unnamed_261

Genes (620): RAB31, SMAD4, PAK4, OR2L2, APLN, HPN, EIF2AK4, HLX, RPA2, MTF1, FADS6, TCF7, MAP6D1, BCL2L1, ARID4B, AMHR2, TWIST1, LEFTY2, ADCYAP1, TIMM17B, CDK9, FA2H, SYCE2, P2RY4, COL2A1, ABCA1, SYVN1, PPIL1, EDA2R, GATA6, TBX3, NEIL3, STXBP6, RAB11A, ECT2, PTP4A2, SLC9A6, NANOS1, GOT1, MICU2, TNFRSF21, NUP37, NPR3, ENO3, CEBPG, HIP1R, GABRR1, PIN4, ENTPD4, WNT2B, ADAR, TPH1, ITGB1BP1, ABCC8, FABP3, SPP1, MOAP1, RELA, APRT, JUNB, NME1, BMP2, FBXW4, KAT2B, EDN3, PSPC1, TMEM8B, EVC2, NCBP3, TOMM5, CNGA1, APLNR, NUP62, CPAP, RPS6KB1, CLEC3B, LIMK1, SAP130, SRPRB, INS-IGF2, PDE6B, SRF, DHRS2, RPSA, HOXC13, GOT1L1, SPG11, ERBB2, INTS13, CYP39A1, IL10, F2RL1, B9D1, TNF, FGF6, CASP10, SLITRK1, FOXP2, GBP1, NDUFV3, KPNA2, NR4A3, HLA-G, TMEM203, LZTS1, PPP1R37, HINT1, VIPR2, NRK, PIK3CG, PSMF1, ITGB1, DDX56, PARD6A, HMX2, ARFIP2, TPMT, EPHB1, SULF1, CAMK2B, FZD6, CLDN18, UBXN1, OR10A4, ETS1, RAC2, NREP, SLC66A1, PHPT1, APEX1, ADCY6, FUZ, MAPK6, CTSA, KCNQ1, KREMEN2, HBB, LEP, AACS, TNRC6C, PDX1, MTPN, BRS3, CACTIN, FXN, TRIM21, BAIAP2, GOT2, GNAO1, CCL22, CCT7, SPTBN2, TMEM63A, TNNI1, PDGFRA, COG4, ASCL2, SLC25A39, MRPL41, ACVR1C, MTMR14, CLCN7, JUN, FOXN1, S100A6, PPP3CB, ZEB2, COL1A1, CDH1, NLRC3, SERPINE2, CNGB1, AKT1, CD34, TUFM, GUCA1C, MSX1, PCDH7, PLA2G10, AMPD2, PPP1CA, EXOSC6, RHOJ, PWP2, SNX32, RAB8A, RPA3, AFF4, SCN5A, CASP8, GRIP1, TIMM44, CD164, SORCS3, HIPK2, ABI1, PSMC4, AGTR1, CLDN3, SFR1, PRKACA, SLC8B1, KPNB1, GTF2H2, ZNF366, ARHGEF15, LGMN, NGFR, NAA60, ADIPOQ, UBC, SNX3, TTLL5, IMPA1, PGAM5, MEN1, SMAD3, PPAT, GRIN1, NOX1, OR11A1, NLGN4X, FHL1, PRELID1, IRF4, BUB1, PINK1, GHR, FGFR2, COL9A1, GPER1, PPP2R2A, NGB, NSMCE4A, SERPINB9, SYT7, CTSW, FOXO1, FXYD2, ARHGAP45, GLMN, HSPA1B, NDFIP1, EZR, NFASC, NLK, WEE2, KCNRG, PLIN2, PDK4, EPB41L5, AKAP9, HNRNPK, ANAPC15, ITM2B, RIPK3, EZH2, PFKM, TM7SF2, KCNAB2, RENBP, EIF4G3, CRYAB, PTPN11, PDE2A, JUP, GLRX, SLC11A2, ATG7, TOR1A, ZNF213, MAP2K3, BAX, DAB1, OPRD1, EVI5L, VCP, MAPK12, PRKCD, TMEM178A, MAL, DNAJC24, THRA, SIRAL1, LTF, UBAC2, ARSF, TRIP6, OXER1, ETNK2, PTAFR, SIRT3, CXCL13, DENND1C, CDK5, APOE, WNT6, PLA2G1B, ABCA4, PDHA2, NLRP2, SLC25A47, AHR, CXCL9, HNRNPR, ZNF292, TARBP2, H3-3B, NALCN, HMGA2, MCM2, VCAM1, ANAPC1, FAS, DOLK, PPARGC1A, DENND6B, LRRK1, SRSF5, NUP214, PIBF1, CSPG4, SAA1, MUC5B, ADH1A, ALDH3A2, SLC34A3, MRPL18, GCGR, UBE2B, TRIM8, EFNA1, TGFBRAP1, SYPL1, SLC35A3, TICAM2, PSMB5, SLC1A2, FOXF2, IST1, PDE8B, PLCB1, RPL9, TRPM8, AGER, HSD17B6, SLC7A14, NDUFB7, TBK1, NTRK1, DMPK, NUP155, IL12RB1, DAZ3, PSAP, SULT2A1, BBS2, DUSP19, MRPL45, SYT3, NHERF1, SLC22A10, IRF1, REN, ATP5MGL, CD14, PTPN1, SLC12A5, ID1, BRSK1, RHOC, XYLB, PPBP, B4GALT1, RAC1, ARFGEF2, CLU, ABL1, CHRM1, KCNK17, GPSM3, IP6K1, HYLS1, RAB2A, ATP13A2, SELE, PGD, IFT25, BRCA1, CELF3, TMEM106B, ARID5B, CENPI, PTPRD, FOXA3, AMOT, MAP3K1, LASP1, SLC15A1, CCNY, NR4A2, ZNF562, ATP12A, STX19, CALM2, HIF1A, VCL, MYOCD, GFI1B, SNRPG, DNAJC5, PDLIM7, NUBP1, NEK9, RHOA, ONECUT3, CXCR4, IFNAR1, XPO1, CACHD1, H3C4, GNA11, NR5A2, MRPL32, LAT, MYL3, EP300, NTF3, TJP1, RNF14, NPLOC4, ATP6V0E1, IL7R, MIF, PTEN, NOC2L, LEPR, H1-2, STAT3, APOBEC3F, KCNG1, CMTM7, MYO1A, CYP17A1, STK11, PHKG1, PADI3, PACSIN1, BCL6, ENPP7, SEMA4D, PRKCQ, ANGPTL6, HAUS1, VEGFB, CKLF, UFL1, LPA, DOK7, PSRC1, PHGDH, CXCR3, ABAT, MSTN, P2RY13, SGPP2, CLEC6A, CCNB1, PCNP, RPS3A, RAB11FIP5, PPP2R3C, EPB41L3, EPPIN, XRCC5, PRPS1L1, RPUSD1, MBIP, TRAF2, GRIN2A, C1QC, ULK2, TPCN2, KIT, PGA3, IBTK, TESK2, EIF2AK2, AP1M2, AURKB, TUSC3, CD74, MPC2, NOC4L, TRPA1, SH3RF3, GTF2H3, PTPN22, POU4F1, AMH, OR3A3, LRTM2, PRODH, RPL10, A1BG, MYH10, FIS1, CUL5, CELSR2, GJA1, FGFR1, RAB26, ADM, SH3PXD2B, SAMHD1, GAST, VEGFA, PCSK9, FNIP1, LRRK2, ABCG8, MEIOB, LRP8, CYB5R1, YIPF6, FSTL3, NDUFC1, FMR1, HSD17B3, ACTR3B, BMI1, NR0B2, MMP10, DKKL1, NAAA, SRC, TMEM38A, NCOA3, MEF2C, ARPC1A, NTSR2, CCL26, GAK, CUX2, CELSR1, CDH3, TOLLIP, RXFP4, NR5A1, NCDN, KCNK2, GPC6, ITPR2, EFTUD2, PIK3R2, GUCY2C, RNF38, ORAI2, HELLS, H2AC19, UBE2J1, OSCP1, OR52I1, ANKRD28, RALA, OR2T5, ABCD3, HDAC6, SYTL1, NDUFS6, TNK2, TBC1D22B, NGRN, OR56A3, APOC3, ERCC6, CRABP1, CDKL2, AHCY, QPRT, LCORL, PCM1, PEX5, NR2F2, VPS4B, IFNA2, CDK5R2, CSNK1G1, IRF7, SCARF1, TRIB3, WDR62, ANGPT1, S100A1, PFKFB1, NCKAP1, WDR19, IL23A, PTPN3, TACR1, UBE2S, IRS2, SCGB1A1, CRHBP, TMEM163, CNIH3, GJB7, NEFL, NF2, SCN1A, ADCY1, HBG2, TRIM10, BAD, CENPW, OR5K2, YOD1, SURF4, DLX5, FOLR2
Column: pone.0200003.s006.txt--Unnamed_262

Genes (628): STAT1, PEX26, PTPN14, ABCG5, FBXO7, PNP, ABR, RAC1, ADK, COL8A1, FBXO25, GRIN2A, OR10J4, JUND, NDUFA9, DRD1, RAB27A, PSMC3, MRPS27, HOXC11, STX3, PDX1, CLDN5, WFDC5, FABP4, APOBEC3G, KCND2, ITFG2, ATP2B3, SYT11, HFM1, SORL1, DES, MDN1, SLC36A1, FDXACB1, SEMA3A, FTSJ3, TSLP, SRC, SLC6A1, SCTR, PTCH1, NKX2-3, COLEC11, CHAT, DCAF1, RPS13, VHL, GBA1, LIN7B, KCNK15, CHRNE, RAMP1, SCIN, DOCK6, BLOC1S3, ILDR1, CD8B2, UCN, BCAS3, PEX7, ARPC1B, LPAR3, SYNJ2BP, BECN1, PREX1, SYT5, ACAA1, SMARCA1, RNF19B, RNF31, SLA2, AMBP, PARP3, SEC16B, TGFB3, MAOB, FGF4, TRIM63, PCNA, GMNC, WNT1, TNFRSF11A, STX16, COL11A1, SPG7, ITIH3, RNF126, B3GALT6, WASHC4, RUNX3, CD209, H3-3B, FLNA, SSX2IP, ESPL1, GNG12, CD80, RIPPLY1, MEN1, SELENOS, NKAIN4, NPLOC4, SLC37A2, CLP1, SLC52A3, MAF1, TNFSF18, MAP2K2, GADD45G, UPF3B, CEP43, TGFBR1, HSD17B6, GAS6, ZWINT, IL22, OR6B2, ADAMTS13, HOMER1, PDK4, BAK1, RPS6KA4, GALT, PRDM14, GPR26, BCL11A, ASIC1, RPH3A, ADCYAP1, SP3, HMGA2, FGF9, SH3GLB1, SIGMAR1, JAGN1, AKAP5, ALOX12, NKX6-1, NUP93, SCARB1, GGA1, OR10H3, NEK3, DNM2, CLCA1, RIF1, CD27, SNAP91, SMAD2, CTNNA1, TNFRSF14, SEMA4A, RAC3, LHX3, RPL10, KANSL2, CPTP, ABCC11, NF2, PAX6, ATP6V1G1, SIX3, TMC1, PLA2G10, ARHGAP35, KLF4, MYRF, FMNL2, GAP43, TADA3, WRNIP1, JDP2, ITSN2, FZR1, WDR1, GRM4, SEMA6D, ALOX15, DNAAF3, AAAS, KLK7, KLK1, PROC, RNF149, NUP98, PSMC2, LIME1, ADRM1, SLC24A2, PRIMPOL, GNAI1, HSD17B4, HNF4A, MYB, COPS4, MRE11, CRB2, NCOA2, BCL6, EIF4G3, ZNF148, G6PC2, CD274, CXCL12, TIMP4, HGF, PTGER3, POLR2C, REEP2, VEGFB, IRS1, SLC2A9, ATP13A1, ITGA8, ADRB2, BIK, ADH4, SNUPN, FAT2, CHRNA1, ARFGAP1, ANAPC11, PLCG2, SLC16A14, PARP1, FZD1, EPB41L5, SIRT4, CCAR2, CD69, TEX38, BUD13, SLC25A20, UBE2R2, TFF1, SLC35D2, DVL3, TCF4, POLQ, CCR1, NUBP1, NIPA2, SLC3A2, B2M, LRRK1, SYT12, ACR, ATP2B4, MAFG, PHC1, ZNF675, NRP1, MRPS21, PGK2, LAGE3, CCNQ, PITX2, UST, GSN, DAB2IP, COL6A6, FXR2, SMN1, CBX8, PEA15, IFNA16, SUDS3, DHRS2, DST, PRDX1, PDPK1, PAGR1, PDE5A, STAP1, PIK3R5, PLA2G7, FRMPD2, RAB38, DCLK1, AGTR1, ACOT8, VIL1, SAE1, APOA4, TYSND1, PPP5C, GALC, PDLIM5, TOMM5, RARA, NR0B1, SREBF2, TPX2, MTA3, WDR44, TP73, CASP2, PODNL1, LRP6, HDAC2, C1QBP, CELF1, CPEB1, ANKIB1, OR2AJ1, MITF, PIK3CB, NTRK2, NPNT, KCNMA1, SHC2, TSPAN8, ALOX15B, RAI1, PTK2B, APCDD1, LENG9, PKN1, TENT4B, GPC3, SZT2, DBP, MAPK15, GTPBP3, CACNA1B, BRSK2, FLT4, GAD1, ANXA2, ZNF214, POU5F1, PLD6, CLN8, PIK3R1, EAF2, ERAP1, ATP1A3, NR4A1, KCNC2, TUBG2, H2BC11, SNAPIN, IKBKG, FOXRED1, GRIK2, NCBP2, C10orf90, UCP3, ITGA1, ENC1, TRIM68, DYNC1I1, SLC44A1, CBX7, FLOT1, RFXANK, PODXL, GPR4, NPRL3, RPS7, SOX11, PAX8, GSTP1, NEK6, IFIH1, ABCD1, LPIN2, SSTR1, CCZ1, ECPAS, PDGFRB, MAK, SLC39A4, IL1RAPL1, PLPPR4, PCBP2, SHANK1, RRAGD, LAMTOR1, ADAMTS7, OTULIN, MAGED1, MYADM, STX2, RPL5, MMD, SHD, EVX1, XCL2, GLI3, HIPK2, UBE3D, ATP5F1C, SRPK1, RTP2, SLC11A2, RNASEH1, XPO1, IL12A, NUDC, B4GALT5, CDK19, RPS27, HLA-DQB2, PRKCQ, DYNLL1, RCHY1, IL13, AMBRA1, NUP43, PSMB8, TNKS2, COG3, SMAP1, RAB11A, TMF1, GOSR2, UTS2R, FZD4, GDF5, APBA1, UBXN8, GRM2, PRKD1, SH2D3C, CEP290, MCFD2, FMO2, PIAS3, PPP1R9A, CHGA, P2RX7, HES7, SOX17, RASGRP1, DSG2, TRIM6, TIMM10, MYO9B, LIG4, TNR, OPRM1, ANO10, F9, CDC23, UQCRB, CYSLTR1, NPAS1, LMO3, PSEN2, EIF2B1, FAM111A, DDO, TMOD3, OR52H1, CACNB4, PTK2, P2RX5, PODN, SMURF1, LSM7, MEPCE, BCR, MTRR, UBE2D1, INS, PARVA, GUCY1A2, PLN, APCS, PAX7, BCL10, IFNE, NR1H4, GIT2, PTEN, SLC25A23, CAV1, FASN, CCN2, NDST1, SEC63, PKM, NDUFS4, KRTAP4-12, DRD3, FUT7, BHLHA15, SYT4, OR2A42, UQCRQ, TMEM109, CLCN4, ST6GAL1, PTPN11, TENM4, HAVCR2, UBC, U2AF1L4, CEL, ACOT1, CUL4B, MRPS18C, HTR1D, MT3, IFT20, PARK7, IFNG, STAT3, TFEC, STX18, MYO10, LILRB4, OR56A5, SLC8B1, SNRPB, SPINK8, C5AR2, KDM2B, CHAF1B, UBE2J2, UBASH3B, RMND1, RNF213, SLC34A1, ATRX, EZR, PLAA, RDX, NKX3-2, ULK3, CHIC1, VEGFC, TTYH1, RET, BGN, CTBP1, PAQR3, SPHK1, DNMT3A, TP53INP1, RAB5A, OR6C1, RPS14, NUPR1, PACSIN3, CTU1, MAD2L1, BAG4, TAS2R46, DAZ2, ISG15, BBC3, DYSF, KIFC3, RNF111, TPH2, TTLL13, CASP3, SDC1, SLC19A1, SNX6, RPS28, MAPKAPK2, OR13C2, GAPDHS, UNK, SLC24A3, TAOK1, HTRA2, PRKCE, TICRR, MTDH, PHC3, MSH6, DLG1, MMP2, SCN1B, CNOT1, FITM1, GNAQ, VDR, DIO2, DEPDC5, OR2K2, GTF2E2, RHOT1, HK2, EYA1, ANAPC4, P2RX6, COLEC12, OXCT1, CDC25B, NCOA1, KPNA2, TIPE2, ABCC8, TGFBR3, PGAM2, RAB1A, SYF2, ADAMTS1, SORBS3, CARD9, MYO6, STUB1, DLST, NOTCH2, BAG6, CLN5, PKP2, FIS1, DSC1, NCBP2L, FGA, KCND1, CASK, ALDOA, GPAT4, CDK1, UGT3A2, YBEY, CENPO, PALB2, EED
Column: pone.0200003.s006.txt--Unnamed_263

Paper: PMC6049916 (part 77 of 145)
